Gene lists read by software from the paper's tables and supplementary files (Rummagene). Names were converted to human gene symbols, whatever the organism studied; row order is not kept.

Genes (8): TRPA1, TRPC5, TRPC6, TRPM2, TRPM3, TRPM7, TRPV1, TRPV2
Column: CN-13-258.nxml--TRP_Subfamily
Caption: **1**  TRP channel tissue distribution and expression in tumorsTRPV1TRPV2TRPA1TRPC5TRPC6TRPM2TRPM3TRPM7

Paper: PMC4598438
